Gene lists read by software from the paper's tables and supplementary files (Rummagene). Names were converted to human gene symbols, whatever the organism studied; row order is not kept.

Genes (15): HNF4A, CYP2E1, HNF1A, VDR, CEBPA, RXRB, CDX2, KRT19, CYP1A2, CEBPG, ALB, CYP3A4, RXRA, AFP, FOXA2
Column: 13287_2024_4101_MOESM3_ESM.docx-0-Gene

Genes (6): KRT19, GAPDH, CEBPA, EPCAM, HNF1A, CDX2
Column: 13287_2024_4101_MOESM3_ESM.docx-1-Antibody

Paper: PMC11657659
